Paper: PMC8066025
Source: Rummagene, which extracts columns of genes from supplementary tables. Genes are given as human symbols even where the study used another organism, and not in the table's order.

Column: viruses-13-00582.nxml--Name
Caption: [7]. Lastly, PARP13 is the only family member with an inactive PARP catalytic domain (**Table 1**)  Overview of the 17 human Poly-adenosine diphosphate (ADP)-ribose polymerases (PARPs) including alternative names, structural characteristics, antiviral activity, if any, and targeted virusesPARP1PARP2PARP3PARP4PARP5aPARP5bPARP6PARP7PARP8PARP9+DTX3LPARP10PARP11PARP12PARP13PARP14PARP15PARP16
Genes (15): PARP1, PARP10, PARP11, PARP12, PARP14, PARP15, PARP16, PARP2, PARP3, PARP4, PARP6, PARP8, PARP9, TIPARP, ZC3HAV1

Column: viruses-13-00582.nxml--Other_Names
Genes (14): PARP1, PARP10, PARP11, PARP12, PARP15, PARP16, PARP2, PARP3, PARP4, PARP6, PARP8, TIPARP, TNKS2, ZC3HAV1
